Source: Rummagene, which extracts columns of genes from supplementary tables. Genes are given as human symbols even where the study used another organism, and not in the table's order.

Genes (17): CDH2, CASP3, EP300, EZH1, SETD1A, FOXL2, CITED2, GAPDH, CASP8, CDH4, KMT2D, EZH2, ACVR1, ITGB4, KMT2A, KAT2B, BMAL1
Column: mmc1.docx-0-Gene

Paper: PMC12466267
